Paper: PMC11565242
Gene lists read by software from the paper's tables and supplementary files (Rummagene). Names were converted to human gene symbols, whatever the organism studied; row order is not kept.

Column: vdae169.nxml-Table_1-Unnamed_0
Genes (17): PBRM1, SETD2, SMARCA4, DNMT3A, SMARCB1, NSD1, KDM5C, ARID2, ASXL1, KDM6A, KMT2A, KMT2C, SMARCE1, EP300, KMT2D, EZH2, ARID1A
